Paper: PMC3907018 (part 3 of 3)
Gene lists read by software from the paper's tables and supplementary files (Rummagene). Names were converted to human gene symbols, whatever the organism studied; row order is not kept.

Column: 1755-8794-6-54-S8.xlsx-Mutation_alone-Gene
Caption: Elastic-net analysis of mutation data with MSI status identified 21 genes including TGFBR2, CASP**8**  Additional file 8: Table S5The list of genes associated with MSI  Click here for file
Genes (21): ACVR2A, APC, BCR, BRAF, CASP8, CREBBP, DHCR7, GATA2, GPHN, HAS1, MACF1, MAEA, MAP3K6, MSH3, MSH6, MYEF2, MYH11, POLR1D, STK32B, TGFBR2, TTN

Column: 1755-8794-6-54-S8.xlsx-Methylation_alone-Gene
Caption: Elastic-net analysis of mutation data with MSI status identified 21 genes including TGFBR2, CASP**8**  Additional file 8: Table S5The list of genes associated with MSI  Click here for file
Genes (30): BCOR, BRCA2, CACNA1G, CD79A, CDK12, EFNA1, ELK4, ERG, FANCF, FLVCR2, FOXC1, HLF, HOXA9, HOXC11, LCP1, ME2, MIER3, MLH1, OBSCN, PRDM2, RAB42, RPL7L1, SDHD, SEMA3B, SEPTIN5, SERGEF, SOCS2, TRIM63, UBE2E1, ZNF318

Column: 1755-8794-6-54-S8.xlsx-mRNA_alone-Gene
Caption: Elastic-net analysis of mutation data with MSI status identified 21 genes including TGFBR2, CASP**8**  Additional file 8: Table S5The list of genes associated with MSI  Click here for file
Genes (43): ACKR3, ACVR2A, AMT, CCNDBP1, CRMP1, CRYBG2, DDAH2, EML4, FANCD2, FANCF, FGFR2, FLCN, FLVCR2, GFI1, GLYR1, GRM8, GSR, HERPUD1, ID1, KAT6B, KDSR, KRAS, MAEA, MICAL1, MLH1, MRPS10, MYC, NSD2, PBX1, PPP2R2C, RBP2, RNF113A, SH3BP2, SLC22A11, SMAD4, SMPD2, SUSD1, TGFBR2, TH, TKFC, UBR2, UCK1, ZNF570

Column: 1755-8794-6-54-S8.xlsx-CN_alone-Gene
Caption: Elastic-net analysis of mutation data with MSI status identified 21 genes including TGFBR2, CASP**8**  Additional file 8: Table S5The list of genes associated with MSI  Click here for file
Genes (61): ADA, AMDHD2, BCL2, BCL9, CD164L2, CEBPA, COX7C, CPT1B, DEFB116, DNAH9, EFNA1, ELAC1, EP300, FANCG, FAS, FBXO17, FCN3, FHIT, FRK, GDAP1L1, GGTLC1, GMDS, HNF4A, HRAS, IKZF1, JAK2, JPH2, KDSR, KLF14, LIFR, MALT1, MAMDC4, MAP1LC3A, MAP2K4, MAP3K6, ME2, MS4A1, MS4A5, MUC1, NOTCH1, OSER1, PDE4D, PDE4DIP, PDZK1, PDZRN4, PKIG, PKP3, PML, PTEN, R3HDML, SDC4, SERINC3, SLC13A1, SMAD4, SUSD1, SYTL1, TCF7L2, TH, TNFRSF11A, TOX2, WRN

Column: 1755-8794-6-54.nxml--Mutation_alone
Caption: we noted previously, the integrative genomic analysis obtained total of 142 unique genes (Table **3**)  Top 25 candidates associated with advanced clinical stageGeneWRN*SYK*DDX5*ADRA2CGNAS*SEMA3BHSD17B2TTNFHIT*HIST1H4I*FOXP4REEP5PDK4OR51E2S100PHIP1*ZNF570SDHC*DDIT3*CRTC1*FCRL4*SLC22A11FLT1CYP26B1RNF113A
Genes (10): ACVR2A, BRAF, CASP8, GATA2, GPHN, MACF1, MAEA, MAP3K6, MSH3, TGFBR2

Column: 1755-8794-6-54.nxml--Integrated_data
Genes (10): CDK12, EFNA1, ELK4, FLVCR2, HOXC11, MIER3, MLH1, SDHD, SEPTIN5, ZNF318

Column: 1755-8794-6-54.nxml--Unnamed_0
Genes (14): ADRA2C, CYP26B1, FLT1, FOXP4, HSD17B2, OR51E2, PDK4, REEP5, RNF113A, S100P, SEMA3B, SLC22A11, TTN, ZNF570
